Paper: PMC6622539
Gene lists read by software from the paper's tables and supplementary files (Rummagene). Names were converted to human gene symbols, whatever the organism studied; row order is not kept.

Column: pone.0219610.s001.doc-0-04330-Notch_signaling_pathway_2
Caption: a significant enrichment in the transcription of HIF-1 targets pathway (see Fig A in **S1 File**)  (DOC)  Click here for additional data file
Genes (14): MAML1, CIRSR, NCSTN, PSEN2, DLL1, EP300, CTBP2, NOTCH1, RBPJ, SNW1, HDAC1, DTX3, HES1, ADAM17

Column: pone.0219610.s001.doc-1-04310-Wnt_signaling_pathway_2
Caption: a significant enrichment in the transcription of HIF-1 targets pathway (see Fig A in **S1 File**)  (DOC)  Click here for additional data file
Genes (24): LRP6, CAMK2D, DKK1, JUN, CTBP2, TBL1XR1, EP300, SMAD3, MYC, CCND1, PRKACA, BAMBI, INVS, MMP7, CUL1, SENP2, PLCB1, VANGL1, CXXC4, CHD8, DAAM1, SIAH1, RUVBL1, CTNNB1

Column: pone.0219610.s001.doc-2-04340-Hedgehog_signaling_pathway_2
Caption: a significant enrichment in the transcription of HIF-1 targets pathway (see Fig A in **S1 File**)  (DOC)  Click here for additional data file
Genes (6): CCND1, ARRB1, GRK3, SPOP, PRKACA, CUL1

Column: pone.0219610.s001.doc-3-04350-TGF-beta_signaling_pathway_2
Caption: a significant enrichment in the transcription of HIF-1 targets pathway (see Fig A in **S1 File**)  (DOC)  Click here for additional data file
Genes (23): LTBP1, BAMBI, ACVR1, TGFBR2, CUL1, BMPR1A, PPP2R1A, EP300, TGFBR1, MYC, SMAD1, MAPK3, ID2, E2F4, BMP5, PPP2R1B, TFDP1, RPS6KB1, SMAD3, SP1, THBS1, ACVR2B, RBL1

Column: pone.0219610.s001.doc-4-04010-MAPK_signaling_pathway_2
Caption: a significant enrichment in the transcription of HIF-1 targets pathway (see Fig A in **S1 File**)  (DOC)  Click here for additional data file
Genes (48): SOS1, PPM1A, PPP5C, CACNA1D, GRB2, PRKACA, JUN, MECOM, DDIT3, PAK1, MAP2K4, DUSP5, MAP2K1, MYC, MAPK8IP3, FAS, NRAS, MKNK2, TAOK2, MAP4K3, MAP2K6, LAMTOR3, RASGRP1, FOS, ELK4, MAP3K13, TRAF6, MAPKAPK2, RRAS, GADD45A, MAPK13, ARRB1, TGFBR1, PDGFA, ATF4, CD14, TNFRSF1A, GNA12, RELA, MAPK3, MAP3K3, MAP2K3, EGFR, FGF13, PLA2G4C, JUND, AKT1, CDC25B

Column: pone.0219610.s001.doc-5-04630-Jak-STAT_signaling_pathway_2
Caption: a significant enrichment in the transcription of HIF-1 targets pathway (see Fig A in **S1 File**)  (DOC)  Click here for additional data file
Genes (16): CCND1, SOS1, PIAS2, GRB2, MCL1, EP300, SOCS4, PTPN11, PIK3R3, MTOR, AKT1, SOCS5, PIM1, MYC, STAT3, CDKN1A

Column: pone.0219610.s001.doc-6-04151-PI3K-Akt_signaling_pathway_2
Caption: a significant enrichment in the transcription of HIF-1 targets pathway (see Fig A in **S1 File**)  (DOC)  Click here for additional data file
Genes (44): THEM4, RPTOR, GYS1, KDR, BRCA1, CDKN1A, SOS1, NRAS, SGK3, FOXO3, PIK3R3, CREB3L2, HSP90AA1, DDIT4, MCL1, RPS6KB1, PRKAA2, PPP2R1B, SGK1, MAPK3, MDM2, CCND1, GNB4, TSC1, IFNA21, CRTC2, KIT, FN1, GRB2, MYB, RELA, CDKN1B, AKT1, SYK, MTOR, G6PC3, YWHAQ, MYC, LPAR3, PKN2, MAP2K1, IRS1, PPP2R1A, PDPK1

Column: pone.0219610.s001.doc-7-04014-Ras_signaling_pathway_2
Caption: a significant enrichment in the transcription of HIF-1 targets pathway (see Fig A in **S1 File**)  (DOC)  Click here for additional data file
Genes (30): RALA, RRAS, RELA, SHC4, TIAM1, PIK3R3, KIT, SHC1, MAPK3, AKT1, TBK1, KDR, BRAP, RAB5C, GAB2, PTPN11, GNB4, NRAS, PLA2G4C, RAB5B, GRB2, PLCG2, RASGRP1, MAP2K1, PAK1, PRKACA, ARF6, ETS2, PLD1, SOS1

Column: pone.0219610.s001.doc-8-04110-Cell_cycle_2
Caption: a significant enrichment in the transcription of HIF-1 targets pathway (see Fig A in **S1 File**)  (DOC)  Click here for additional data file
Genes (39): YWHAQ, CDC45, CDC7, GADD45A, SMC1A, TFDP1, MDM2, CDC25B, CUL1, ORC1, MCM3, MCM7, CCNE2, PCNA, E2F4, PRKDC, CDKN1A, CHEK1, CDC25A, RBL1, ANAPC13, HDAC1, SMAD3, CDC6, EP300, MCM5, CDKN1B, MCM2, CDK7, CDK2, CDK4, E2F3, CCND1, ESPL1, MCM6, MYC, CCNA2, SKP2, MCM4

Column: pone.0219610.s001.doc-9-04210-Apoptosis_2
Caption: a significant enrichment in the transcription of HIF-1 targets pathway (see Fig A in **S1 File**)  (DOC)  Click here for additional data file
Genes (34): CTSD, GADD45A, PMAIP1, DFFA, MAP2K1, CASP2, ITPR3, JUN, APAF1, CAPN1, TUBA1A, TNFRSF10B, BIRC2, BID, LMNB1, FOS, MCL1, AIFM1, FAS, PARP1, NRAS, PDPK1, TNFRSF1A, ATF4, MAPK3, RELA, ACTB, PIK3R3, BAX, TNFSF10, RIPK1, DDIT3, ERN1, AKT1

Column: pone.0219610.s001.doc-10-03410-Base_excision_repair_2
Caption: a significant enrichment in the transcription of HIF-1 targets pathway (see Fig A in **S1 File**)  (DOC)  Click here for additional data file
Genes (12): POLL, NEIL3, PCNA, LIG3, FEN1, POLD3, UNG, PARP1, HMGB1, MBD4, OGG1, APEX2

Column: pone.0219610.s001.doc-11-03420-Nucleotide_excision_repair_2
Caption: a significant enrichment in the transcription of HIF-1 targets pathway (see Fig A in **S1 File**)  (DOC)  Click here for additional data file
Genes (10): GTF2H2C, ERCC8, RPA1, CDK7, POLD3, RPA2, GTF2H3, CUL4A, PCNA, ERCC5

Column: pone.0219610.s001.doc-12-03430-Mismatch_repair_2
Caption: a significant enrichment in the transcription of HIF-1 targets pathway (see Fig A in **S1 File**)  (DOC)  Click here for additional data file
Genes (7): PCNA, MSH2, RPA1, POLD3, RPA2, MLH3, EXO1
